Paper: PMC8818240
Source: Rummagene, which extracts columns of genes from supplementary tables. Genes are given as human symbols even where the study used another organism, and not in the table's order.

Column: 13287_2022_2735_MOESM5_ESM.docx-0-Gene
Caption: Total cellular RNA was isolated using TRIzol (Invitrogen, 1**5**)  Additional file 5: Table S1. Primers used for qRT-PCR
Genes (10): BGLAP RUNX2 IL17A ANGPT1 NFE2 IL4 ELF4 SRSF3 GAPDH ANG
